Paper: PMC7237010
Gene lists read by software from the paper's tables and supplementary files (Rummagene). Names were converted to human gene symbols, whatever the organism studied; row order is not kept.

Column: pone.0233372.s003.docx-0-Acronym
Caption: an annealing-extension step for 20 seconds using specific annealing temperatures for each primer couple (**S1 Table**)  Sequence, amplicon length and annealing temperatures (TM) for each primer couple used for the validation with RT-qPCR.(DOCX)  Click here for additional data file
Genes (8): RPS18 LCA5 B2M RPL32 TACC2 LIMK1 DNAJB1 PPARA
